Paper: PMC12243240
Gene lists read by software from the paper's tables and supplementary files (Rummagene). Names were converted to human gene symbols, whatever the organism studied; row order is not kept.

Column: 12931_2025_3293_MOESM1_ESM.docx-1-Protein
Genes (11): CEP164 DCTD HFE JUP LMAN2L MTMR14 NPC2 PCBP2 TRIM21 UQCRH VKORC1
